Paper: PMC11412818
Source: Rummagene, which extracts columns of genes from supplementary tables. Genes are given as human symbols even where the study used another organism, and not in the table's order.

Column: DataSheet1.docx-0-Table_S1_Anti-mouse_antibodies_specific_for_surface_molecules_used_in_flow_cytometry_analysis
Genes (10): CD4, CD40, CD80, CD86, CD8A, ENTPD1, IL7R, ITGAE, NT5E, PTPRC
